Paper: PMC7559361
Gene lists read by software from the paper's tables and supplementary files (Rummagene). Names were converted to human gene symbols, whatever the organism studied; row order is not kept.

Column: 12967_2020_2549_MOESM2_ESM.xlsx-Sheet1-S2_All_of_the_hub_genes_and_their_scores_in_two_groups
Caption: 10 and 5394 nodes were identified from PPI network analysis of groups 1 and **2**  Additional file 2: Table S2. All of the hub genes and their scores in two groups
Genes (14): ZNF217, CCNH, SUZ12, FIS1, SINHCAF, TAF1D, DEK, CBX1, SIRT1, GABARAPL2, RRN3, HAT1, HDAC2, PCNP

Column: 12967_2020_2549_MOESM1_ESM.xlsx-Sheet1-S1_Differentially_expressed_genes_involved_in_HD_and_preHD_samples
Caption: Based on the analysis of GSE**1**  Additional file 1: Table S1. Differentially expressed genes involved in HD and preHD samples
Genes (973): TRMT13, DMTF1, ZSCAN16, IQGAP2, MDH1, ANKRD49, AZI2, APIP, GOLGA8N, RBM42, SARAF, CDKN1B, ARL8B, RMI1, ARID4A, PARP8, TIPARP, CST3, KDM7A, EIF3E, SNIP1, PROZ, VBP1, MORF4L2, SH3BGRL3, EIF2AK3, RCBTB2, MCMBP, PCF11, SLC16A8, ASNSD1, COL9A2, ANKRD7, ZNF143, RIN2, GNPAT, PNPO, GPR137B, RPS27L, MRPL13, RNF170, NIPSNAP2, PEX2, PNRC2, ARHGEF4, PVALB, TAF1D, FAM13B, IFT122, ARID5B, TMEM230, DDX1, TMPRSS5, CLDND1, SGTA, GAST, CCPG1, RBX1, AQP9, ACTR10, RNF146, SERPINF2, AIDA, P2RY14, SMCO4, DIP2A, PTPRE, KLF3, ERBIN, RPS11, HMGB2, RBM7, SLC30A1, FBXO34, GPR65, LEMD3, SAMD9, TLR4, SCNN1B, JMJD1C, CCND3, COXFA4, RSBN1, TECR, SASH3, ADAM9, TRAF5, NBPF1, USP16, ATG2A, ZNF146, ZNF106, SMURF2, CHD1, CDC25B, ERGIC2, UFM1, SRP9, BNIP2, CDKN2AIP, MANSC1, RPP40, IMPA1, MAGED1, HIF1A, PRPF39, RSL24D1, VPS26A, CSGALNACT1, TRIP12, AKR1B10, MYL12B, ABCD3, DENR, SLC5A1, GZMA, PSMD7, ETFA, SACM1L, TMEM33, UBE2E1, DNTTIP2, RBL1, STK39, RPS24, ARPC5, ZC3H7A, DYNC1LI1, RLIG1, UBA3, PPDPF, XPO1, DPYD, NDUFB6, HSPE1, AARS1, KLF1, SMARCD2, ARHGAP12, SHTN1, PPT1, CDK7, UBA2, RHOF, SS18L2, INTS13, NHLRC2, UPF3B, DBR1, NUP107, PDHX, GPR183, FMO2, GLO1, TBC1D15, DSPP, DHX40, NSMAF, POLD4, RCOR3, ASCC3, ARAF, PPP2CA, TRIM37, DERA, RPL26L1, CARM1, TAF2, NEUROD6, DPM2, TM2D3, NOS2, EMP3, HDAC9, TTC33, OBI1, UBE2E3, PLD3, ADRA2A, TIGAR, DLD, MINDY3, AP5M1, UBP1, MIS12, CBX1, SLC30A10, BIRC2, CCNH, ZNF281, BACH1, MOB4, TRAT1, ZNF322, MAFK, PSMD10, SLC31A2, MEN1, PRDX4, CALB2, YPEL5, LPGAT1, DHDDS, CEP192, WDR26, ZFYVE16, ZFC3H1, TMEM156, STXBP3, VAMP7, KHDC4, AGL, C1GALT1C1, PIK3C2A, AMIGO2, PTPN6, TXNRD1, TRIM52, IL18RAP, S100P, UPF2, CTSC, CLEC2D, HDAC2, GPR171, CNBP, COPZ2, PDE6G, NPTN, CYCS, ACADM, APBA1, ZNF552, STAU2, OXR1, CAMK1, ADAMTS12, MILR1, ABCG4, TEC, DCP2, ADCY7, YTHDF3, FXYD5, ASCC2, RPS6KA3, FHIP2B, ATP5PB, MTHFD2, MEX3C, TMEM59, ITGAV, ACTL6A, PRKACG, GABARAPL2, LRIF1, S100A12, PGLYRP4, DYNLT3, CHORDC1, TMEM165, MRPL3, PLOD1, SDCBP, TTLL12, PIGQ, CD69, LDHA, EMID1, NOL8, ZMPSTE24, REXO2, RPRD1A, SMARCB1, ARL6IP1, MAT1A, ADGRV1, TMEM168, UQCRQ, USP3, ZMYM3, BCS1L, POLE3, AP2M1, LIMA1, HAT1, PRPS2, WDR41, SLC35A1, PTGS2, ZCCHC10, MTMR6, DDX46, DPY19L1, TFF1, VNN1, RNF11, ABCC4, F2RL3, MTERF3, TFB2M, COQ10B, ZNF638, BLMH, NCF1, FMNL1, CRBN, SH2B2, PPA2, HMGN3, TSNAX, IFNGR2, DHX29, SAMHD1, ARID5A, NFU1, SPACA1, FUBP3, CKS2, ZNF230, DCPH1, S100PBP, MICU2, COPG1, ACTN4, CLEC7A, TTC27, TRIM22, SPMAP2, MOAP1, VCPKMT, NDUFB11, NARS1, SPINK2, VPS4B, ZNF107, SEC24B, IL36RN, IMPACT, SLC17A9, MAN2C1, PDZD2, PPIP5K2, KLRB1, PPWD1, GADD45A, RPL30, C1RL, EXOSC8, LMBRD1, EIF1B, ANKRA2, INSIG2, GALT, CMAS, UNC50, INTS8, ACKR1, ZNF267, CLPB, PRKX, TRPM2, CPVL, MAP3K3, POLB, RBBP8, ADM, ZNF83, TDG, ZNHIT6, PIGK, RBM15, UTP11, CAAP1, CD79A, POU3F2, CLUH, RPL6, PTPN4, NDUFB5, PPP2R3C, GPRASP1, NFIL3, COPS5, RINT1, ABITRAM, GMCL1, TBL1XR1, POLI, BAZ2B, VAPA, CLDN17, PHGDH, MRPS35, FARP2, NEMF, GCC2, PKD2, GPR12, SPG11, CEMIP2, CNIH4, WDR18, PPM1D, TLN1, NAA16, SP3, THAP12, NFE2L2, EML4, SNX5, TASOR2, MORC3, THOC7, PGGT1B, SCAF8, CDC37L1, GLRX2, RPH3A, NEK4, ZNF184, ZFAND1, SLC25A46, RPS29, CCDC47, CKAP2, RPL27, STAT5A, LPAR6, PTX3, TLR1, SGMS1, SRP19, CD2AP, SHOC2, PNRC1, SH3YL1, GK3, SUCLA2, PRELID3B, ECHDC1, PCNA, ZDHHC6, ANXA1, CLEC2B, USP47, LTN1, LBR, KLHL2, OSTM1, TUT7, GBE1, SLC4A8, NOC3L, GPBP1L1, LY96, HLA-DQB2, BTAF1, FIS1, RNF111, PTGES3, RGS2, NMB, OLA1, MED23, FOXJ2, GOLPH3, TMEM50B, UTP6, TGDS, HPRT1, CCNJL, UBL5, MMADHC, SOAT1, SELENOT, SH2D2A, ANKZF1, OXCT1, SLC25A24, GNB3, TDP2, TOP2B, BIRC3, MKKS, GGNBP2, TIMM8B, FBXO3, ANKRD46, DNAJC12, SHLD2, ITPRID2, KAT2B, CHPF, SLC19A2, PPP2R2A, TM9SF3, CREG1, IL2RG, SAMSN1, PSMA3, FAM193B, SAR1B, NECAP1, PCNP, TTC19, FAM8A1, TMEM126B, TBPL1, PDGFC, TXNDC15, LRRC17, PLEKHF2, PIGB, SLTM, BST1, C1orf174, GTPBP6, LYL1, PPP4R1, ADNP, ARGLU1, HDAC5, PSMC6, RASGRP1, GNG10, LY75, SNX10, MAGEA8, NIF3L1, IFT57, RUVBL2, UBQLN2, GIMAP6, CORO1C, ADAM11, ISOC1, MFF, VPS39, B3GNT4, WDR11, DENND4A, DEK, SMC6, ITK, SLC25A32, HMBOX1, ARFGAP2, ADI1, CEBPZ, NPL, MS4A6A, TNFRSF1B, PICK1, ZNHIT3, SLC35G2, COPS4, SH3TC1, COX7A2, ARMC1, RNH1, ZNF652, ERH, KCNJ2, BCL10, TCEAL4, GCH1, SLN, EXOC1, ATP5PF, WDR7, ATP11B, NAT1, TTC13, ACTR6, IDH1, ACOT9, CTSO, SOD3, LACTB2, HSPA14, CLK4, NEK7, USP20, UBE4A, DBF4, CSRNP2, TRIAP1, RWDD1, CRYZ, ZCCHC8, TCERG1, MRFAP1L1, GCA, RNF139, CNTRL, TLR8, SLC35A5, NFE2, SMNDC1, RPS15A, ORC2, NAA50, RPF1, NUP58, RPL27A, ZNF354A, MOSPD1, CD3E, AP3S1, POLR2B, MAT2B, NUP37, RPL34, PRKAG1, FOXA1, KCTD5, KRCC1, GTF3C3, CASP3, CCR7, OSTF1, BCL2A1, MRPL4, SDHAF3, SREK1, MYH9, ZIC4, STRAP, DKK2, SERINC1, TVP23B, CCDC90B, RHOG, KIAA0232, HLTF, SIT1, SLC5A5, TESC, GRIN2A, CRLF3, C5orf15, WDR6, DDX60, FOS, TMEM38B, PUF60, ALKBH1, PSMA4, SHARPIN, NRGN, HEATR3, ALG5, EAPP, CMPK1, ARHGEF3, RPS27, CD48, ADSS2, CSF2RB, HTT, RBM6, RNF7, CNTN6, CCNT1, FAM3C, MCUB, C2CD5, TBCC, ACVR1, TM9SF2, BBS10, SIRPG, EVI2B, NAE1, HNRNPF, OAT, MAP1S, SLC22A4, ZBTB16, RAB33B, GSTM2, METTL9, APPL1, HACD2, DOCK4, PMS1, ATP6V1G1, FPGT, COMMD8, MS4A3, CDC23, KCMF1, GTF2E1, TMEM123, DAPP1, NRBF2, EMC2, PCMTD2, NMRK1, PHACTR4, ESPN, SINHCAF, AHR, CDC73, CCNC, SLC20A1, RRN3, ICE2, USP8, GALNT7, FNBP4, MGLL, HOPX, SLC25A28, RAB21, CCT4, LRRC15, ZNF302, CAPZA1, EPB42, HSD17B4, KLHDC2, TRIP4, COPS3, RPL39, CCP110, SS18L1, KYAT3, ZZZ3, RAP1B, CASP8AP2, ATAD2B, RANBP6, DCK, LAPTM4A, HAUS7, ZNF140, STRA6, TAF5, KANSL2, TGS1, FGL2, OGFRL1, CLK1, C1D, SSBP3, MSL1, MNDA, CKLF, SMPDL3A, PABPN1, H2AC6, CYB5R4, TRAPPC8, TLR6, HK1, MRPL42, POP7, CLBA1, TMEM59L, PELI2, MRPS22, PPA1, CD248, MED22, OSBPL11, HSD17B11, ENOPH1, AGPAT5, PIKFYVE, RMND1, SRP14, ABHD4, ATF1, RESF1, C5orf22, SCPEP1, CRADD, ANKRD10, CD83, MED4, TMEM243, UBE2O, LSP1, BTBD1, RPAP3, NCOA4, RNF34, CBR4, LY6G6C, COX7B, UBXN2B, PGCKA1, TCFL5, CSK, DNAJA2, RPL11, ZNF432, PPP2R5E, FICD, NDFIP1, CLNS1A, EIF2S3, CSNK2B, PSMD2, ZFAND6, ATP10D, RBM47, SCML1, CCDC59, SAMD4B, STAM, RSF1, MYBL1, FKBP3, CSNK1G3, CTR9, UBA1, NSA2, STK26, COLGALT1, SNCAIP, LYRM1, TMEM106B, COMMD10, DYNLT1, CAMLG, GOLT1B, MRPL33, GOLGA7, HECA, ACAT1, SUZ12, CLIC1, PPP1CC, PTBP2, CELA3B, ARID3A, TAF7, SLC9A6, HBQ1, LHX3, DPM1, FASTKD3, WDR47, GRAMD1C, ABHD10, PIM1, UBA52, NMI, CYTIP, DSE, SLBP, ZNF706, CPOX, MFSD1, DYNC1I2, FOXN2, ABHD3, GIMAP4, SGPP1, WDR44, PJA2, TCEA1, ICE1, NLRX1, PRKAR2B, PDZD8, SERP1, KLRF1, GMFG, BANK1, DUS1L, IL18R1, MTR, TBK1, DNAJB2, CDADC1, GRAMD1B, MAP4K3, BRPF1, DMXL1, DPH2, TRIP10, SIRT1, RNF138, CCDC91, GALNT8, KATNBL1, VNN2, TOB1, RAP1A, EGLN1, CHSY1, MED17, ZEB2, CAB39, GCC1, CASP5, METTL18, EPM2AIP1, ADRM1, MAP3K8, DCUN1D1, RP2, CCNG1, PTCD3, MPC2, RAB9A, ZBED5, MPC1, TOPORS, NECTIN2, ROM1, FCER1A, CFL1, LMO2, SNAPC1, SUCO, SERINC5, ZNF217, ACSL4, RPL9, XPOT, BET1, NDUFV2, PRPF38B, VPS54, JCHAIN, HMGN2, CNIH1, EVI2A, CD53, RCBTB1, TSSC4, MAP3K11, ZNF654, TFEC, COA4, REV3L, SESN1, LAMTOR3, ARPC3, ZBTB11, PTGER2, FOXO3, TOPBP1, WSB2, KDM3A, NUP153, ARFGAP3, F2R, OR2B2, CD74, MSMO1, RALY, CLPX, DDX50, HSPB8, HILPDA, PIK3CA, PELI1, PDCD10, UGP2, CPNE1, CHCHD2, TXNL1, CDC50A, THAP7, SLC6A9, IMPDH1, HEXB
